Source: Rummagene, which extracts columns of genes from supplementary tables. Genes are given as human symbols even where the study used another organism, and not in the table's order.

Genes (10): BMI1, EMX1, EMX2, GAPDH, KLF4, NANOG, NES, POU5F1, PROM1, SOX2
Column: 41419_2021_Article_3801.nxml--HumanGene
Caption: extracted and purified using the miRNeasy kit (Qiagen) and reverse transcription was performed with **3**  Probes for Q-PCR used in this studyGAPDHEMX1EMX2CD133NESNANOGOCT4SOX2KLF4MYC*BMI1

Paper: PMC8137939
